Paper: PMC10231643 (part 5 of 8)
Source: Rummagene, which extracts columns of genes from supplementary tables. Genes are given as human symbols even where the study used another organism, and not in the table's order.

Column: Table_4.XLSX-REGULATED_GENES-Unnamed_12
Caption: gray matter of temporal cortex (Supplementary Table 3), and 1,852 changes in white matter (**Supplementary Table 4**)  Click here for additional data file
Genes (1224): A2M, AASS, ABCA10, ABCB9, ABCD3, ABHD1, ABHD11, ABHD15, ABL2, ACACB, ACADS, ACBD4, ACOT11, ACP2, ACSF2, ACSS1, ACTN1, ACTR1B, ACY3, ADA2, ADAM19, ADAMTS13, ADAMTS2, ADAMTS4, ADAT2, ADCK1, ADCY4, ADGRV1, ADHFE1, ADM, ADSS1, AEBP1, AFAP1L1, AFMID, AFTPH, AGA, AGPAT4, AGT, AGTPBP1, AHCTF1, AHSA1, AJAP1, AJM1, AK4, AK9, AKR1A1, AKR1C1, AKR1C2, ALDH16A1, ALDH3B1, ALDH4A1, ALG5, ALKBH6, AMDHD2, AMT, ANGPT1, ANGPT2, ANKMY1, ANKRD12, ANKRD37, AOC2, AOC3, AP5S1, APC, APCDD1, APOBEC3G, APOM, APRT, ARG2, ARHGAP1, ARHGAP12, ARHGAP32, ARHGAP33, ARHGAP35, ARHGEF1, ARHGEF16, ARHGEF6, ARID5A, ARID5B, ARL16, ARMH1, ARSI, ARSJ, ARSK, ARVCF, ASAP1, ASCC2, ASL, ASMTL, ASPDH, ATAD3B, ATF1, ATF2, ATF3, ATG14, ATG2A, ATP10A, ATP10B, ATP13A4, ATP1B3, ATP23, ATP9B, AZIN2, B3GALT2, B3GALT4, B4GALNT1, BACH2, BAG2, BAG3, BASP1, BCKDHB, BCL11A, BCL2L12, BCL6, BEST4, BLM, BMAL1, BMP2, BMP4, BRD4, BRD9, BRME1, BTBD16, BTNL9, C15orf62, C16orf46, C16orf86, C17orf113, C1GALT1, C1orf122, C1orf159, C20orf203, C2CD4D, C2orf92, C4orf36, C5, C5AR1, C9orf40, CA14, CA8, CACYBP, CALB1, CALCRL, CALD1, CAMK2D, CAPN13, CAPN9, CARF, CARNS1, CATSPERG, CATSPERQ, CAVIN3, CCDC102A, CCDC117, CCDC120, CCDC122, CCDC126, CCDC174, CCDC181, CCDC191, CCDC78, CCDC9, CCDC9B, CCN1, CCNB3, CCNE2, CCNF, CCNL2, CCR10, CCS, CCT5, CCT6B, CD14, CD163, CD24, CD248, CD38, CD44, CD69, CD8A, CDK5RAP3, CDKN1A, CDNF, CDPF1, CEBPG, CELF4, CEP126, CEP135, CEP192, CES2, CES4A, CFAP410, CFAP43, CFAP70, CFDP1, CHAC1, CHAC2, CHADL, CHD3, CHID1, CHMP6, CHORDC1, CHST1, CHST15, CHTF18, CIRBP, CKMT2, CKS2, CLBA1, CLCA4, CLCN4, CLEC14A, CLEC3B, CLIC2, CLMB, CLPB, CLTCL1, CLVS1, CMTM5, CNN3, CNOT4, CNOT6L, CNP, CNST, CNTNAP2, COL4A5, COL7A1, COL9A3, COMMD4, COPE, COPS2, COPZ2, CORO1C, COX4I2, CPS1, CPT2, CRACD, CRACDL, CRACR2B, CREB1, CREB3L4, CRIP1, CRK, CRY1, CRYL1, CRYZ, CSF2RA, CSPG4, CSRNP1, CT45A10, CTDSP1, CTHRC1, CTNNBIP1, CTSO, CTSV, CUEDC1, CX3CR1, CXCL8, CYB561D2, CYB5R1, CYBC1, CYP11A1, CYP2C8, CYP4F3, CYSTM1, CZIB, D2HGDH, DAAM1, DAAM2, DACH2, DACT2, DALRD3, DBF4, DBF4B, DDIT4L, DDX60, DEDD2, DEGS2, DENND4A, DGKG, DHFR2, DHODH, DHRS12, DHX37, DHX58, DIPK2B, DLGAP4, DMAC2L, DMGDH, DNAH17, DNAH7, DNAJA1, DNAJA4, DNAJB1, DNAJB4, DNAJB6, DNMT3B, DOK6, DPEP2, DPH6, DPYSL5, DSCAM, DUOX1, DUSP1, DUSP15, DUSP19, DUSP3, DYSF, DZIP1, ECHDC3, EEFSEC, EFCAB11, EFEMP2, EFHB, EFS, EGLN3, EHD2, EIF2A, EIF5, ELOVL2, EML3, EMP3, ENAH, ENDOU, ENDOV, ENHO, ENOSF1, ENTPD5, EPCAM, EPCIP, EPHA10, EPHB4, EPHX2, ERLN, ERMAP, ERMARD, ERRFI1, ESYT3, ETFB, ETFBKMT, ETNPPL, ETV6, EXD3, EXOG, F2R, FAAH, FAAP100, FABP5, FAH, FAHD1, FAHD2B, FAM117B, FAM131C, FAM167B, FAM171A2, FAM178B, FAM227B, FAM234A, FAM43B, FAM53A, FANCC, FAXDC2, FBP1, FBXO10, FBXO24, FBXO34, FBXO36, FBXO5, FCGR2A, FCGR2B, FCSK, FECH, FFAR1, FGFR1, FGFR1OP2, FGFR3, FGGY, FHDC1, FHIT, FIGN, FILIP1, FKBP4, FLACC1, FLT1, FMO4, FNBP1L, FNDC3B, FOLH1, FOLR2, FOS, FOSL1, FOSL2, FOXK1, FOXN3, FPGS, FREM1, FRMPD3, FUBP1, FUOM, FUS, FUT8, FUZ, FXR1, FXYD4, G3BP1, G6PC3, GABPB1, GABRA5, GADD45A, GADD45B, GAL3ST1, GALE, GALK1, GALNT6, GALT, GAMT, GATAD1, GBP1, GCDH, GCNA, GDF15, GEM, GFPT2, GGACT, GGT1, GGT5, GGTA1, GINS2, GIPC1, GJC2, GLB1L, GLB1L2, GLIS3, GLMP, GNAO1, GOLM1, GOLT1A, GOPC, GPAM, GPD1, GPR12, GPR143, GPR22, GPR37L1, GPR62, GPRC5C, GPT2, GRM5, GSAP, GSS, GSTZ1, GTF2E2, H2AC25, H2BC26, HBB, HBG2, HDAC11, HDGF, HDGFL3, HECA, HELZ, HELZ2, HEPH, HERC3, HES5, HES6, HEXD, HEY2, HGSNAT, HIBCH, HILPDA, HINT2, HIPK1, HK2, HLA-DRB5, HMBOX1, HMGA1, HMGCL, HNRNPC, HNRNPH3, HNRNPLL, HOXD1, HPCAL1, HS3ST4, HSD17B8, HSP90AA1, HSP90AB1, HSPA1L, HSPA4, HSPA4L, HSPA5, HSPB1, HSPB8, HSPD1, HSPG2, HSPH1, HTR1E, ID1, IDH2, IER5L, IFI27, IFI27L2, IFI35, IFI44, IFI44L, IFI6, IFT52, IGF1R, IGFBP5, IGFL4, IL11RA, IL17RC, IL1B, IMPACT, INCA1, ING1, INHA, INKA1, INO80D, INPP4B, INTS14, INTU, IPO7, IQGAP1, IRAK2, IRGQ, IRS1, IRS2, ISG15, ITGA10, ITPA, ITPKB, JADE2, JDP2, JHY, JMJD4, JMJD6, JMY, JOSD2, KALRN, KANK3, KCNA5, KCNE4, KCNE5, KCNG1, KDM7A, KHDRBS3, KIAA1217, KIAA1755, KIF5A, KIF5B, KIF5C, KIRREL3, KLF5, KLF6, KLHL13, KLHL27, KLHL29, KLHL35, KLRC2, KLRG1, KNTC1, KRABD3, L3HYPDH, L3MBTL4, LAMC1, LATS2, LCN12, LCORL, LDB3, LDHD, LFNG, LIMA1, LIMD1, LIMS2, LIN7A, LIN7B, LIN9, LMF1, LONRF3, LRIF1, LRRC24, LRRC59, LRRK2, LSR, LYPLAL1, LYRM9, LYSMD3, MAD1L1, MAFF, MAFG, MAGEE2, MAMLD1, MAMSTR, MAN1B1, MAN2C1, MANF, MAP10, MAP2, MAP2K3, MAP3K7, MAP6D1, MAPK4, MAPT, MARCHF3, MARCHF5, MARCKSL1, MATN3, MBNL1, MCCC2, MCF2L2, MCM2, MCM5, MDFI, MECP2, MECR, MED29, MEGF6, MEI1, METAP1D, METRN, METRNL, METTL16, METTL27, MFHAS1, MGAT4C, MGMT, MGP, MICALL1, MIF4GD, MIPEP, MIPOL1, MKLN1, MKNK2, MLLT3, MMD2, MMP14, MMP28, MNT, MOB1A, MOG, MOSPD3, MPL, MPV17L, MRAP, MRTFA, MSMO1, MSR1, MSRB1, MST1, MT1A, MTF1, MTHFD2, MTHFD2L, MTRF1L, MXD3, MYBPH, MYBPHL, MYH15, MYH7, MYL5, MYO10, MYO15B, MYO5A, MYO7A, NAA40, NAGLU, NAMPT, NAPRT, NBPF1, NCK2, NDUFAF3, NEDD4, NEK3, NEK8, NENF, NEURL2, NFE2L3, NFIB, NFIL3, NFKBID, NHLH1, NHLRC1, NHLRC2, NHLRC3, NICOL1, NIPAL4, NIT2, NKAPL, NKD1, NKRF, NKX3-1, NLRP1, NME3, NME9, NMRAL1, NOL6, NOXA1, NPAS2, NPB, NPTX2, NPY2R, NR1D2, NR4A2, NR4A3, NRBP2, NSUN2, NT5C, NT5M, NUDT10, NUDT9, NUFIP2, NUP50, NUP85, NWD1, NYNRIN, OAS1, OBSL1, ODAD3, OGFOD3, OLFML3, OPALIN, OPLAH, OR14I1, OR7D2, ORAI3, OSGIN1, OSM, OTUD4, P2RY1, P2RY12, P2RY13, P4HA1, P4HA2, PAAF1, PACRG, PADI2, PAK2, PALS2, PAMR1, PAOX, PAPLN, PAPOLA, PAPOLG, PARP10, PARP12, PCBD1, PCBD2, PCBP4, PCCB, PCDH18, PCK2, PCSK5, PDE4DIP, PDE6B, PDE6H, PDGFRA, PDIA6, PDLIM2, PDS5A, PDXDC1, PDZRN4, PELI1, PEX10, PEX11G, PEX16, PEX7, PFKFB3, PGAM2, PGAP1, PGAP2, PGAP3, PGLS, PGM2, PHAX, PHC3, PHETA2, PHF3, PHF6, PHKG1, PHLDB1, PHYKPL, PIGBOS1, PIGL, PIGM, PIK3IP1, PIM3, PINLYP, PIP5K1C, PJVK, PKIA, PLAC9, PLAUR, PLCH2, PLCXD1, PLD2, PLD4, PLEKHA3, PLEKHG1, PLEKHG3, PLEKHG4, PLEKHH1, PLEKHH2, PLLP, PLOD1, PLPPR1, PNISR, PNLDC1, PNPLA7, PNRC1, POLD4, POLL, POLR2G, POMZP3, POP1, POP5, PPA2, PPCDC, PPEF1, PPID, PPOX, PPP1R12A, PPP1R14A, PPP1R15A, PPP1R35, PPP1R36, PPP1R9B, PRDM10, PRDM11, PRELP, PRKG2, PRMT2IP, PRODH, PROM1, PRR18, PRR22, PRSS27, PRSS35, PRTFDC1, PSD4, PSEN1, PSKH1, PSMB10, PSMB9, PSMD12, PTAR1, PTEN, PTGES3, PTGS2, PTMS, PTRH1, PURG, PYCR2, PYCR3, PYGL, QARS1, R3HCC1, RAB20, RAB29, RAB36, RAB39A, RAB8B, RABEP2, RAD23B, RAD9A, RALGPS2, RALYL, RAMP2, RANBP17, RANBP2, RANBP9, RAP1GAP2, RAPGEF4, RARRES1, RASAL1, RASL10B, RASSF8, RB1CC1, RBBP5, RBBP6, RBM3, RBP1, RERE, REX1BD, RFLNB, RFXANK, RGMA, RGS1, RGS11, RGS16, RGS2, RGS20, RHBDL2, RHCE, RHOT1, RIBC1, RIC8B, RIMS1, RIMS2, RLBP1, RNASE1, RNASEH2A, RNF135, RNF2, RNF213, RNF32, RNF43, ROGDI, ROMO1, RPRM, RPS6KL1, RRAD, RSPO3, RSPO4, RSRC2, RTP4, RYR3, S100A10, S100A13, SACS, SAMD13, SAMD9L, SAPCD2, SARDH, SAT1, SATB1, SC5D, SCNN1D, SCPEP1, SCRG1, SCRN2, SDS, SEC14L6, SEC24D, SECTM1, SELENBP1, SEMA3B, SEMA3F, SEMA3G, SEPSECS, SEPTIN4, SERPINE1, SERPINH1, SESN2, SFR1, SFXN2, SGCD, SH3PXD2B, SH3RF3, SHANK1, SHISA9, SIAH2, SIPA1L2, SKOR1, SLAIN2, SLC12A9, SLC13A3, SLC13A5, SLC16A1, SLC16A11, SLC16A8, SLC24A1, SLC25A13, SLC25A30, SLC25A35, SLC25A45, SLC27A3, SLC2A12, SLC2A3, SLC35B2, SLC35E3, SLC35F3, SLC35H1, SLC37A4, SLC38A2, SLC38A3, SLC38A5, SLC3A2, SLC44A2, SLC48A1, SLC49A3, SLC49A4, SLC66A3, SLC6A11, SLC6A12, SLC8B1, SLFN5, SLIT3, SLX4, SMG7, SMIM1, SMNDC1, SNORC, SNPH, SNRNP48, SNTB1, SNX16, SNX22, SNX25, SNX3, SNX4, SOAT1, SOD3, SORCS2, SOS1, SOX18, SPAG16, SPAG8, SPATA25, SPIRE1, SPPL2B, SPR, SPRED1, SPRY1, SRBD1, SRD5A3, SREBF1, SRGN, SRPX, SRR, SSTR1, ST13, ST6GALNAC1, ST8SIA1, STAT2, STIP1, STK17A, STK33, STOX2, SUCLG2, SUGT1, SULF1, SUMF2, SURF1, SUSD3, SVEP1, SWSAP1, SYNPR, SZT2, TAF3, TAF6L, TARBP1, TARDBP, TARS1, TBC1D13, TBC1D16, TBL3, TBPL1, TC2N, TCEAL9, TCN2, TCP1, TCTA, TEKTIP1, TENT4B, TES, TFDP2, TFPI, THAP2, THBS3, THBS4, THNSL2, THPO, TIA1, TIFA, TIMP4, TIRAP, TKFC, TKT, TLE3, TLL2, TM7SF2, TMCO4, TMCO6, TMEM125, TMEM128, TMEM129, TMEM134, TMEM141, TMEM151A, TMEM168, TMEM175, TMEM204, TMEM209, TMEM218, TMEM223, TMEM235, TMEM278, TMEM33, TMEM63A, TMEM80, TMEM81, TMEM88, TMPRSS5, TMX1, TNFAIP3, TNFRSF12A, TNFRSF14, TNFSF10, TNPO1, TNR, TNS2, TOP1, TPPP3, TRAF1, TRAIP, TRAM1L1, TRAPPC12, TRAPPC6A, TRIM45, TRIM47, TRIM5, TRIM52, TRIM62, TRIO, TRPC5, TRPM7, TRPT1, TRPV6, TSLIG2, TSLIG3C, TSPAN15, TST, TTC12, TTC21A, TTYH1, TUBGCP4, TUBGCP5, TXLNG, TXNIP, TXNL1, TXNRD1, TYMS, TYW3, UACA, UBA7, UBE2D3, UBE2E2, UBQLN1, UBXN7, UGCG, UHRF2, USH1C, USP40, UTRN, VEGFA, VGLL4, VPS33B, VPS4B, VSIG10L, VWA1, VWF, WAC, WASL, WDR33, WDR54, WDR90, WIF1, WIPF2, WWTR1, XAF1, XBP1, XPO1, XPO6, XRCC3, XRN1, XRRA1, YARS1, YBX3, YIF1A, YOD1, ZBED3, ZBTB11, ZBTB16, ZBTB38, ZBTB7A, ZC2HC1C, ZC3H8, ZCCHC2, ZCCHC4, ZDHHC12, ZDHHC9, ZEB1, ZFP36L1, ZFR, ZFYVE16, ZKSCAN3, ZMAT1, ZMIZ1, ZMYND12, ZMYND15, ZMYND8, ZNF121, ZNF135, ZNF141, ZNF226, ZNF276, ZNF334, ZNF345, ZNF385D, ZNF396, ZNF488, ZNF491, ZNF500, ZNF503, ZNF517, ZNF536, ZNF572, ZNF596, ZNF615, ZNF662, ZNF688, ZNF717, ZNF770, ZNF783, ZNF784, ZNF789, ZNF808, ZNF839, ZNF91, ZP3, ZSCAN1, ZSCAN16, ZSCAN31

Column: Table_4.XLSX-PATHWAY_ANALYSIS_KEGG-Unnamed_3
Caption: gray matter of temporal cortex (Supplementary Table 3), and 1,852 changes in white matter (**Supplementary Table 4**)  Click here for additional data file
Genes (367): A2M, AASS, ABCD3, ABL2, ACACB, ACADS, ACP2, ACSS1, ACTN1, ADA2, ADCY4, ADSS1, AFMID, AGA, AGPAT4, AK4, AK9, AKR1A1, ALDH3B1, ALDH4A1, ALG5, AMDHD2, AMT, ANGPT1, ANGPT2, AOC2, AOC3, APC, APRT, ARG2, ARHGAP35, ARHGEF6, ASAP1, ASL, ASPDH, ATF1, ATF2, ATF3, ATP1B3, AZIN2, B3GALT2, B3GALT4, B4GALNT1, BAG2, BCKDHB, BCL6, BMAL1, BMP2, BMP4, C1GALT1, C5, C5AR1, CAMK2D, CARNS1, CCNB3, CCNE2, CD14, CD24, CD38, CD44, CD8A, CDKN1A, CEBPG, CHAC1, CHAC2, CHMP6, CKMT2, CKS2, CLPB, CLTCL1, CNOT4, CNOT6L, COL4A5, COL9A3, COX4I2, CPS1, CREB1, CREB3L4, CRK, CRY1, CRYL1, CSF2RA, CXCL8, CXCR4, CYB5R1, CYP11A1, CYP21A2, CYP2C8, CYP4F3, DEGS2, DGKG, DHFR2, DHODH, DMGDH, DNAJA1, DNAJB1, DNMT3B, DPYSL5, DUSP1, DUSP3, EGLN3, EHD2, ELOVL2, ENAH, ENOSF1, ENTPD5, EPHB4, EPHX2, ETNPPL, ETV6, F2R, FAH, FAHD1, FBP1, FCGR2A, FCGR2B, FCSK, FECH, FFAR1, FGFR1, FGFR3, FHIT, FKBP4, FLT1, FOLH1, FOLR2, FOS, FOSL1, FOSL2, FPGS, FUS, FUT8, G6PC3, GADD45A, GADD45B, GAL3ST1, GALE, GALK1, GALNT6, GALT, GAMT, GBP1, GCDH, GFPT2, GGT1, GGT5, GNAO1, GPAM, GPD1, GPT2, GRM5, GSS, GSTZ1, H2AC25, HES5, HEXD, HEY2, HGSNAT, HIBCH, HIPK1, HK2, HLA-DRB5, HMGCL, HSD17B8, HSP90AA1, HSP90AB1, HSPA1L, HSPA4, HSPA4L, HSPA5, HSPB1, HSPD1, HSPG2, HSPH1, HTR1E, ID1, IDH2, IGF1R, IL11RA, IL17RC, IL1B, INPP4B, IQGAP1, IRAK2, IRS1, IRS2, ISG15, ITGA10, ITPA, ITPKB, KIF5A, KIF5B, KIF5C, KLRC2, L3HYPDH, LAMC1, LATS2, LDHD, LIMD1, LIN9, MAN1B1, MAN2C1, MAP2K3, MAP3K7, MAPK4, MAPT, MARCKSL1, MCCC2, MCM2, MCM5, MECR, MGAT4C, MKNK2, MLLT3, MMP14, MOB1A, MPV17L, MSMO1, MTHFD2, MTHFD2L, MYH7, MYL5, MYO10, NAGLU, NAMPT, NAPRT, NCK2, NEDD4, NIT2, NKD1, NKX3-1, NME3, NPAS2, NR4A2, NR4A3, NT5C, NT5M, NUDT9, OAS1, OPLAH, OSM, P2RY1, P4HA1, P4HA2, PAK2, PAOX, PCBD1, PCBD2, PCCB, PCK2, PDE6B, PDE6H, PDGFRA, PDIA6, PEX10, PEX11G, PEX16, PEX7, PFKFB3, PGAM2, PGAP1, PGLS, PGM2, PHKG1, PHYKPL, PIGL, PIGM, PIP5K1C, PLAUR, PLCH2, PLD2, PLD4, PNLDC1, PNPLA7, POLD4, POLR2G, PPCDC, PPID, PPOX, PPP1R12A, PPP1R15A, PRKG2, PRODH, PROM1, PSD4, PSMD12, PTEN, PTGES3, PTGS2, PYCR2, PYCR3, PYGL, RAD23B, RAPGEF4, RB1CC1, RFXANK, RGS2, RIMS2, RNASEH2A, RPRM, SARDH, SAT1, SC5D, SDS, SEC24D, SEMA3B, SEMA3F, SEMA3G, SERPINE1, SESN2, SGCD, SIPA1L2, SLC27A3, SLC38A3, SLC44A2, SLIT3, SNX3, SNX4, SOAT1, SOS1, SPR, SREBF1, SRR, SSTR1, ST6GALNAC1, ST8SIA1, STAT2, STIP1, SUCLG2, SUGT1, TBPL1, TENT4B, TFPI, THBS3, THBS4, THPO, TIRAP, TKFC, TKT, TM7SF2, TNFAIP3, TNFSF10, TNR, TRAF1, TRPC5, TRPM7, TST, TXNIP, TXNRD1, TYMS, UBE2D3, UBQLN1, UGCG, VEGFA, VPS4B, VWF, WASL, WIPF2, WWTR1, XBP1, XPO1, XRN1, YOD1, ZBTB16, ZEB1, ZFP36L1, ZFYVE16

Column: Table_4.XLSX-PATHWAY_ANALYSIS_REACTOME-Unnamed_3
Caption: gray matter of temporal cortex (Supplementary Table 3), and 1,852 changes in white matter (**Supplementary Table 4**)  Click here for additional data file
Genes (486): A2M, AASS, ABL2, ACACB, ACADS, ACBD4, ACOT11, ACSF2, ACSS1, ACTN1, ACY3, ADAM19, ADAMTS13, ADAMTS2, ADAMTS4, ADCY4, ADHFE1, ADM, ADSS1, AFMID, AGPAT4, AHCTF1, AK4, AK9, AKR1A1, AKR1C1, AKR1C2, ALDH4A1, ALG5, AMDHD2, AMT, ANGPT1, ANGPT2, AOC2, AOC3, APC, APOBEC3G, APOM, APRT, ARG2, ARHGAP1, ARHGAP12, ARHGAP32, ARHGAP33, ARHGAP35, ARHGEF16, ARHGEF6, ARSI, ARSJ, ARSK, ASCC2, ASL, ATF1, ATF2, ATF3, ATG14, ATP10A, ATP10B, ATP13A4, ATP1B3, ATP9B, AZIN2, B4GALNT1, BAG2, BAG3, BCKDHB, BCL6, BLM, BMAL1, BMP2, BMP4, CALCRL, CAMK2D, CAPN13, CAPN9, CARNS1, CCN1, CCNE2, CCS, CCT5, CCT6B, CD14, CD163, CD24, CD38, CD44, CDKN1A, CEP135, CEP192, CES2, CHAC1, CHAC2, CHD3, CHID1, CHMP6, CHST1, CHST15, CKMT2, CLEC3B, CLTCL1, CNOT4, CNOT6L, COL4A5, COL7A1, COL9A3, CPS1, CPT2, CREB1, CREB3L4, CRK, CRY1, CRYL1, CSF2RA, CSPG4, CTNNBIP1, CTSV, CXCL8, CXCR4, CYB5R1, CYP11A1, CYP21A2, CYP2C8, CYP4F3, D2HGDH, DAAM1, DBF4, DGKG, DHFR2, DHODH, DLGAP4, DMGDH, DNAJA1, DNAJA4, DNAJB1, DNAJB6, DNMT3B, DOK6, DPEP2, DPYSL5, DSCAM, DUOX1, DUSP1, DUSP3, EEFSEC, EFEMP2, EGLN3, ELOVL2, ENAH, ENTPD5, EPHA10, EPHB4, EPHX2, ESYT3, ETNPPL, F2R, FAAH, FABP5, FAH, FAHD1, FANCC, FBP1, FBXO5, FCGR2A, FCSK, FGFR1, FGFR1OP2, FGFR3, FKBP4, FLT1, FOLH1, FOLR2, FOS, FOXK1, FPGS, FUOM, FXR1, FXYD4, G6PC3, GADD45A, GALE, GALK1, GALT, GAMT, GBP1, GCDH, GFPT2, GGT1, GGT5, GINS2, GLB1L, GOLM1, GOPC, GPAM, GPD1, GPT2, GRM5, GSS, GSTZ1, GTF2E2, H2AC25, H2BC26, H2BC5, HBB, HDAC11, HDGF, HELZ2, HEPH, HES5, HEY2, HGSNAT, HIBCH, HIPK1, HK2, HLA-DRB5, HMGA1, HNRNPC, HS3ST4, HSD17B8, HSP90AA1, HSP90AB1, HSPA1L, HSPA4, HSPA4L, HSPA5, HSPB1, HSPB8, HSPG2, HSPH1, ID1, IDH2, IFI27, IFI35, IFI6, IGF1R, IGFBP5, IL11RA, IL17RC, IL1B, INO80D, INPP4B, IQGAP1, IRAK2, IRS1, IRS2, ISG15, ITGA10, ITPA, ITPKB, JMY, JOSD2, KALRN, KDM7A, KHDRBS3, KIF5A, KIF5B, KIF5C, KIRREL3, KNTC1, LAMC1, LATS2, LFNG, LIMD1, LIN7A, LIN7B, LIN9, LRRK2, MAD1L1, MAMLD1, MAN1B1, MAN2C1, MANF, MAP2K3, MAP3K7, MAPK4, MAPT, MATN3, MCCC2, MCM2, MCM5, MECR, MGMT, MMP14, MOB1A, MPL, MRTFA, MSMO1, MSR1, MST1, MT1A, MTF1, MTHFD2, MTHFD2L, MYO10, MYO5A, NAGLU, NAMPT, NAPRT, NCK2, NEDD4, NFIL3, NHLRC1, NHLRC2, NME3, NMRAL1, NOXA1, NPAS2, NR4A2, NT5C, NT5M, NUDT10, NUDT9, NUP50, NUP85, OAS1, OPLAH, OSM, P2RY1, P2RY12, P2RY13, P4HA1, P4HA2, PAK2, PAOX, PARP10, PCBD1, PCBP4, PCCB, PCK2, PCSK5, PDGFRA, PDIA6, PELI1, PFKFB3, PGAM2, PGAP1, PGLS, PGM2, PHC3, PHKG1, PHYKPL, PIGL, PIGM, PIP5K1C, PLAUR, PLCH2, PLD2, PLD4, PLEKHA3, PLOD1, POLD4, POLR2G, PPCDC, PPID, PPP1R12A, PPP1R14A, PPP1R15A, PRELP, PRKG2, PRODH, PSEN1, PSMB10, PSMB9, PSMD12, PTEN, PTGES3, PTGS2, PYCR2, PYCR3, PYGL, RAD23B, RAMP2, RANBP2, RANBP9, RAP1GAP2, RAPGEF4, RASAL1, RB1CC1, RBBP5, RBP1, RGMA, RHOT1, RIMS1, RLBP1, RNF135, RNF2, RNF43, S100A10, SARDH, SAT1, SATB1, SC5D, SDS, SEC24D, SEPSECS, SERPINE1, SERPINH1, SESN2, SHANK1, SIAH2, SLC13A3, SLC13A5, SLC16A1, SLC16A8, SLC25A13, SLC27A3, SLC2A3, SLC35B2, SLC37A4, SLC38A2, SLC38A3, SLC38A5, SLC3A2, SLC44A2, SLC6A11, SLC6A12, SLIT3, SNX3, SOD3, SOS1, SPR, SPRED1, SPRY1, SRD5A3, SREBF1, SRGN, SRR, ST13, ST6GALNAC1, ST8SIA1, STAT2, STIP1, SUCLG2, SUGT1, SUMF2, SURF1, TAF3, TCN2, TCP1, TFDP2, THBS3, THBS4, THPO, TIA1, TIRAP, TKFC, TKT, TLE3, TLL2, TM7SF2, TNFAIP3, TNFRSF12A, TNFRSF14, TNPO1, TNR, TOP1, TRIM45, TRIM5, TRIM62, TRIO, TRPC5, TST, TUBGCP4, TUBGCP5, TXNIP, TXNRD1, TYMS, UBA7, UBE2D3, UGCG, UHRF2, VEGFA, VPS4B, VWA1, VWF, WASL, WIPF2, WWTR1, XAF1, XBP1, XPO1, XRN1, YIF1A, YOD1, ZEB1, ZFP36L1, ZFYVE16

Column: Table_4.XLSX-PATHWAY_ANALYSIS_PANTHER-Unnamed_3
Caption: gray matter of temporal cortex (Supplementary Table 3), and 1,852 changes in white matter (**Supplementary Table 4**)  Click here for additional data file
Genes (107): ADAT2, ADCY4, AMDHD2, ANGPT1, ANGPT2, AOC2, AOC3, APC, APRT, ARHGAP1, ASL, ATF1, ATF2, ATF3, BAG3, BMAL1, BMP2, BMP4, C5AR1, CAMK2D, CCR10, CD14, CD38, CDKN1A, CLTCL1, CPS1, CREB1, CREB3L4, CRK, CRY1, CX3CR1, CXCL8, CXCR4, DHFR2, DHODH, DUSP1, DUSP15, DUSP19, DUSP3, F2R, FECH, FGFR1, FOS, FOSL1, FPGS, FUT8, GADD45A, GADD45B, GALE, GALK1, GALT, GDF15, GFPT2, GNAO1, GRM5, HES5, HEY2, HK2, HSPA1L, HSPA5, HSPB1, HTR1E, IGF1R, IL11RA, IRS1, IRS2, JDP2, LFNG, MAP2K3, MAP3K7, MKNK2, MOB1A, MTHFD2, MYH7, NCK2, NEURL2, NME3, PAK2, PDGFRA, PHKG1, PLAUR, PLD2, PPOX, PRTFDC1, PSEN1, PTEN, PTGS2, PYGL, RGS1, RGS11, RGS16, RGS2, RYR3, SERPINE1, SOS1, SSTR1, STAT2, TFPI, TIRAP, TKT, TLL2, TNFAIP3, TNFSF10, TYMS, VEGFA, VWF, ZFYVE16

Column: Table_4.XLSX-PATHWAY_ANALYSIS_WIKI-Unnamed_3
Caption: gray matter of temporal cortex (Supplementary Table 3), and 1,852 changes in white matter (**Supplementary Table 4**)  Click here for additional data file
Genes (341): ABCD3, ABL2, ACACB, ACADS, ACSF2, ACSS1, ACTN1, ADAM19, ADAMTS4, ADCY4, ADHFE1, ADM, AGT, AHSA1, AKR1A1, AKR1C1, AKR1C2, ALDH4A1, AMT, ANGPT1, ANGPT2, AOC3, APC, APOBEC3G, ARG2, ARHGAP32, ARHGAP33, ARHGAP35, ARHGEF6, ARID5B, ASAP1, ASL, ATF1, ATF2, ATF3, ATG14, B3GALT2, B3GALT4, B4GALNT1, BCL11A, BCL6, BLM, BMAL1, BMP2, BMP4, BRD4, C5, C5AR1, CALD1, CAMK2D, CAPN9, CAVIN3, CCDC9, CCN1, CCNB3, CCNE2, CCS, CD14, CD163, CD44, CD69, CD8A, CDKN1A, CEBPG, CEP192, CES2, CES4A, CHAC1, CKS2, CLTCL1, CNP, COL4A5, COL9A3, CPS1, CPT2, CREB1, CREB3L4, CRK, CRY1, CSPG4, CTSV, CXCL8, CXCR4, CYP11A1, CYP21A2, CYP2C8, D2HGDH, DHFR2, DHODH, DMGDH, DNAJA1, DNAJB1, DNAJB4, DNMT3B, DUSP1, DUSP3, ECHDC3, EEFSEC, EHD2, EIF2A, ELOVL2, ENAH, EPHX2, ERRFI1, ETV6, F2R, FAH, FBP1, FCGR2A, FECH, FGFR1, FGFR3, FHIT, FILIP1, FLT1, FOLH1, FOS, FOSL1, FOSL2, FOXN3, FPGS, FUS, FUT8, G6PC3, GABPB1, GADD45A, GADD45B, GAMT, GBP1, GCDH, GGT1, GGT5, GIPC1, GNAO1, GPAM, GPT2, GRM5, GSS, HDGF, HES5, HEY2, HIBCH, HIPK1, HK2, HLA-DRB5, HMBOX1, HMGA1, HMGCL, HSP90AA1, HSP90AB1, HSPA1L, HSPA4, HSPA5, HSPB1, HSPB8, HSPD1, HSPG2, ID1, IDH2, IFI35, IFI6, IGF1R, IGFBP5, IL17RC, IL1B, ING1, INO80D, INPP4B, IQGAP1, IRAK2, IRS1, IRS2, ISG15, ITGA10, KIF5B, KLF5, KLF6, LAMC1, LATS2, LDHD, LIN9, LRRC59, LRRK2, MAFF, MAFG, MAP2, MAP2K3, MAP3K7, MAPK4, MAPT, MBNL1, MCM2, MCM5, MECP2, MECR, MGP, MKNK2, MMP14, MOG, MSMO1, MSRB1, MST1, MT1A, MTF1, MTHFD2, MTHFD2L, MYH7, MYL5, NAGLU, NAMPT, NCK2, NEDD4, NFIL3, NKX3-1, NME3, NOXA1, NPAS2, NPY2R, NR1D2, NR4A2, NR4A3, NT5C, NT5M, NUP85, OAS1, OPLAH, OSM, P4HA2, PAK2, PCK2, PDGFRA, PDIA6, PELI1, PFKFB3, PGM2, PHF6, PIK3IP1, PIP5K1C, PKIA, PLAUR, PLD2, POLD4, POLR2G, PPID, PPOX, PPP1R12A, PPP1R14A, PPP1R15A, PRKG2, PRMT2IP, PSMB9, PSMD12, PTEN, PTGES3, PTGS2, PTMS, PYCR3, PYGL, RAMP2, RANBP9, RB1CC1, RGMA, RGS1, RGS11, RGS16, RGS2, RGS20, RNASEH2A, RRAD, RYR3, S100A10, SARDH, SAT1, SC5D, SDS, SELENBP1, SEPSECS, SERPINE1, SERPINH1, SGCD, SHANK1, SIAH2, SLC16A1, SLC25A13, SLC2A12, SLC2A3, SLC38A2, SLC6A11, SLIT3, SNTB1, SOAT1, SOD3, SOS1, SPIRE1, SPRED1, SPRY1, SREBF1, SRGN, SSTR1, ST8SIA1, STAT2, STIP1, TARDBP, TCN2, TFDP2, TFPI, THBS3, THBS4, TIFA, TIRAP, TKT, TLE3, TM7SF2, TNFAIP3, TNFSF10, TNR, TOP1, TRAF1, TRIM5, TRIO, TRPM7, TXNIP, TXNRD1, TYMS, UGCG, VEGFA, VGLL4, VWF, WASL, WWTR1, XAF1, XBP1, XRCC3, YBX3, ZBTB16, ZBTB7A, ZEB1, ZFR, ZFYVE16, ZMIZ1, ZMYND8

Column: Table_4.XLSX-GO_ANALYSIS-Unnamed_4
Caption: gray matter of temporal cortex (Supplementary Table 3), and 1,852 changes in white matter (**Supplementary Table 4**)  Click here for additional data file
Genes (970): A2M, AASS, ABCD3, ABHD1, ABL2, ACACB, ACADS, ACBD4, ACOT11, ACP2, ACSF2, ACSS1, ACTN1, ACTR1B, ACY3, ADA2, ADAM19, ADAMTS13, ADAMTS2, ADAMTS4, ADAT2, ADCK1, ADCY4, ADGRV1, ADHFE1, ADM, ADSS1, AEBP1, AFAP1L1, AFMID, AGA, AGPAT4, AGT, AGTPBP1, AHCTF1, AHSA1, AJAP1, AJM1, AK4, AK9, AKR1A1, AKR1C1, AKR1C2, ALDH3B1, ALDH4A1, ALKBH6, AMDHD2, AMT, ANGPT1, ANGPT2, AOC2, AOC3, APC, APCDD1, APOBEC3G, APOM, APRT, ARG2, ARHGAP1, ARHGAP12, ARHGAP32, ARHGAP33, ARHGAP35, ARHGEF16, ARHGEF6, ARID5A, ARID5B, ARL16, ARSI, ARSJ, ARSK, ARVCF, ASAP1, ASCC2, ASL, ASPDH, ATF1, ATF2, ATF3, ATG14, ATG2A, ATP10A, ATP10B, ATP1B3, ATP23, ATP9B, AZIN2, B3GALT2, B3GALT4, B4GALNT1, BACH2, BAG2, BAG3, BASP1, BCKDHB, BCL11A, BCL2L12, BCL6, BEST4, BLM, BMAL1, BMP2, BMP4, BRD4, BRD9, BTNL9, C15orf62, C1GALT1, C5, C5AR1, CA14, CA8, CACYBP, CALB1, CALCRL, CALD1, CAMK2D, CARF, CARNS1, CATSPERG, CAVIN3, CCDC102A, CCDC120, CCDC181, CCDC78, CCN1, CCNB3, CCNE2, CCNF, CCNL2, CCR10, CCS, CCT5, CCT6B, CD14, CD163, CD24, CD248, CD38, CD44, CD69, CD8A, CDK5RAP3, CDKN1A, CEBPG, CELF4, CEP126, CEP135, CEP192, CES2, CES4A, CFAP410, CFAP43, CFDP1, CHAC1, CHAC2, CHADL, CHD3, CHID1, CHMP6, CHORDC1, CHST1, CHST15, CHTF18, CIRBP, CKMT2, CKS2, CLCA4, CLCN4, CLEC14A, CLEC3B, CLIC2, CLPB, CLTCL1, CLVS1, CNN3, CNOT4, CNOT6L, CNP, CNST, CNTNAP2, COL4A5, COL7A1, COL9A3, COPS2, CORO1C, COX4I2, CPS1, CPT2, CRACR2B, CREB1, CREB3L4, CRIP1, CRK, CRY1, CRYL1, CRYZ, CSF2RA, CSPG4, CSRNP1, CTDSP1, CTHRC1, CTNNBIP1, CTSV, CX3CR1, CXCL8, CXCR4, CYB561D2, CYB5R1, CYP11A1, CYP21A2, CYP2C8, CYP2D7, CYP4F3, D2HGDH, DAAM1, DAAM2, DACH2, DACT2, DALRD3, DBF4, DBF4B, DDX60, DEDD2, DEGS2, DENND4A, DHFR2, DHODH, DHX58, DLGAP4, DMAC2L, DMGDH, DNAH17, DNAH7, DNAJA1, DNAJA4, DNAJB1, DNAJB4, DNAJB6, DNMT3B, DOK6, DPEP2, DPH6, DPYSL5, DSCAM, DUOX1, DUSP1, DUSP15, DUSP19, DUSP3, DYSF, DZIP1, EEFSEC, EFCAB11, EFEMP2, EFS, EGLN3, EHD2, EIF2A, EIF5, ELOVL2, EML3, ENAH, ENDOU, ENDOV, ENHO, ENOSF1, ENTPD5, EPCAM, EPHA10, EPHB4, EPHX2, ERMAP, ERRFI1, ESYT3, ETFB, ETFBKMT, ETNPPL, ETV6, EXD3, EXOG, F2R, FAAH, FABP5, FAH, FAHD1, FANCC, FAXDC2, FBP1, FBXO10, FBXO24, FBXO5, FCGR2A, FCGR2B, FCSK, FECH, FFAR1, FGFR1, FGFR1OP2, FGFR3, FGGY, FHDC1, FHIT, FIGN, FILIP1, FKBP4, FLT1, FMO4, FNBP1L, FOLH1, FOLR2, FOS, FOSL1, FOSL2, FOXK1, FOXN3, FPGS, FREM1, FUBP1, FUOM, FUS, FUT8, FUZ, FXR1, FXYD4, G3BP1, G6PC3, GABPB1, GABRA5, GADD45A, GADD45B, GAL3ST1, GALE, GALK1, GALT, GAMT, GBP1, GCDH, GDF15, GEM, GFPT2, GGACT, GGT1, GGT5, GINS2, GIPC1, GJC2, GNAO1, GOLM1, GOPC, GPAM, GPD1, GPR143, GPR37L1, GPRC5C, GPT2, GRM5, GSAP, GSS, GSTZ1, GTF2E2, H2AC25, H2BC26, H2BC5, HBB, HBG2, HDAC11, HDGF, HDGFL3, HECA, HELZ, HELZ2, HEPH, HERC3, HES5, HES6, HEY2, HGSNAT, HIBCH, HILPDA, HIPK1, HK2, HLA-DRB5, HMBOX1, HMGA1, HMGCL, HNRNPC, HNRNPLL, HOXD1, HSD17B8, HSP90AA1, HSP90AB1, HSPA1L, HSPA4, HSPA4L, HSPA5, HSPB1, HSPB8, HSPD1, HSPG2, HSPH1, ID1, IDH2, IFI27, IFI35, IFI44L, IFI6, IFT52, IGF1R, IGFBP5, IL11RA, IL17RC, IL1B, IMPACT, INCA1, ING1, INHA, INKA1, INO80D, INTU, IPO7, IQGAP1, IRAK2, IRGQ, IRS1, IRS2, ISG15, ITGA10, ITPA, ITPKB, JADE2, JDP2, JHY, JMJD6, JMY, JOSD2, KALRN, KANK3, KCNA5, KCNE4, KCNE5, KCNG1, KDM7A, KHDRBS3, KIAA1217, KIF5A, KIF5B, KIF5C, KIRREL3, KLF5, KLF6, KLHL13, KLHL27, KLRC2, KLRG1, KNTC1, L3HYPDH, LAMC1, LATS2, LCN12, LDB3, LDHD, LFNG, LIMA1, LIMD1, LIMS2, LIN7A, LIN7B, LIN9, LMF1, LRIF1, LRRC24, LRRC59, LRRK2, LSR, LYPLAL1, MAD1L1, MAFF, MAFG, MAMLD1, MAMSTR, MAN1B1, MAN2C1, MANF, MAP10, MAP2, MAP2K3, MAP3K7, MAP6D1, MAPK4, MAPT, MARCHF5, MARCKSL1, MATN3, MBNL1, MCCC2, MCF2L2, MCM2, MCM5, MDFI, MECP2, MECR, MEI1, METAP1D, METRN, METRNL, METTL16, MFHAS1, MGAT4C, MGMT, MGP, MICALL1, MIF4GD, MIPEP, MKLN1, MKNK2, MLLT3, MMD2, MMP14, MMP28, MNT, MOB1A, MOG, MPL, MPV17L, MRAP, MRTFA, MSMO1, MSR1, MSRB1, MST1, MT1A, MTF1, MTHFD2, MTHFD2L, MTRF1L, MXD3, MYBPH, MYH15, MYH7, MYL5, MYO10, MYO15B, MYO5A, MYO7A, NAA40, NAGLU, NAMPT, NAPRT, NCK2, NEDD4, NEK3, NEK8, NENF, NFE2L3, NFIB, NFIL3, NFKBID, NHLH1, NHLRC1, NHLRC2, NHLRC3, NIT2, NKD1, NKRF, NKX3-1, NME3, NME9, NOL6, NOXA1, NPAS2, NPTX2, NPY2R, NR1D2, NR4A2, NR4A3, NRBP2, NSUN2, NT5C, NT5M, NUDT10, NUDT9, NUFIP2, NUP50, NUP85, OAS1, OBSL1, ODAD3, OGFOD3, OPLAH, OSGIN1, OSM, OTUD4, P2RY1, P2RY12, P2RY13, P4HA1, P4HA2, PACRG, PADI2, PAK2, PAOX, PAPLN, PAPOLA, PAPOLG, PARP10, PCBD1, PCBD2, PCBP4, PCCB, PCK2, PCSK5, PDE6B, PDE6H, PDGFRA, PDIA6, PDS5A, PDZRN4, PELI1, PEX10, PEX11G, PEX16, PEX7, PFKFB3, PGAM2, PGAP1, PGAP2, PGAP3, PGLS, PGM2, PHAX, PHC3, PHETA2, PHF6, PHKG1, PHLDB1, PHYKPL, PIGL, PIGM, PIK3IP1, PIM3, PIP5K1C, PJVK, PKIA, PLAUR, PLD2, PLD4, PLEKHA3, PLEKHG1, PLEKHG3, PLEKHG4, PLEKHH2, PLLP, PLOD1, PNISR, PNLDC1, PNPLA7, POLD4, POLL, POLR2G, POMZP3, POP1, POP5, PPA2, PPCDC, PPEF1, PPID, PPOX, PPP1R12A, PPP1R14A, PPP1R15A, PPP1R35, PPP1R36, PPP1R9B, PRDM11, PRELP, PRKG2, PRODH, PROM1, PRTFDC1, PSD4, PSEN1, PSKH1, PSMB10, PSMB9, PSMD12, PTEN, PTGES3, PTGS2, PTMS, PTRH1, PURG, PYCR2, PYCR3, PYGL, RAB20, RAB29, RAB36, RAB39A, RAB8B, RABEP2, RAD23B, RALGPS2, RAMP2, RANBP17, RANBP2, RANBP9, RAP1GAP2, RAPGEF4, RASAL1, RASL10B, RASSF8, RB1CC1, RBBP5, RBBP6, RBM3, RBP1, RERE, RFLNB, RFXANK, RGMA, RGS1, RGS11, RGS16, RGS2, RGS20, RHCE, RHOT1, RIC8B, RIMS1, RIMS2, RLBP1, RNASE1, RNASEH2A, RNF135, RNF2, RNF213, RNF32, RNF43, ROGDI, ROMO1, RPRM, RPS6KL1, RRAD, RSPO3, RSPO4, RYR3, S100A10, S100A13, SACS, SAMD9L, SAPCD2, SARDH, SAT1, SATB1, SC5D, SCNN1D, SCPEP1, SCRN2, SDS, SEC24D, SECTM1, SELENBP1, SEMA3B, SEMA3F, SEMA3G, SEPSECS, SEPTIN4, SERPINE1, SERPINH1, SESN2, SFR1, SGCD, SH3PXD2B, SH3RF3, SHANK1, SHISA9, SIAH2, SIPA1L2, SKOR1, SLAIN2, SLC12A9, SLC13A3, SLC13A5, SLC16A1, SLC16A11, SLC16A8, SLC24A1, SLC25A13, SLC25A30, SLC25A45, SLC27A3, SLC2A12, SLC2A3, SLC35B2, SLC35H1, SLC37A4, SLC38A2, SLC38A3, SLC38A5, SLC3A2, SLC44A2, SLC48A1, SLC6A11, SLC6A12, SLC8B1, SLIT3, SLX4, SMG7, SMNDC1, SNORC, SNPH, SNTB1, SNX16, SNX25, SNX3, SNX4, SOAT1, SOD3, SOS1, SOX18, SPAG16, SPAG8, SPIRE1, SPPL2B, SPR, SPRED1, SPRY1, SRBD1, SRD5A3, SREBF1, SRGN, SRPX, SRR, SSTR1, ST13, ST6GALNAC1, ST8SIA1, STAT2, STIP1, STK17A, STK33, STOX2, SUCLG2, SUGT1, SULF1, SUMF2, SWSAP1, SZT2, TAF3, TAF6L, TARDBP, TARS1, TBC1D13, TBC1D16, TBPL1, TCN2, TCP1, TCTA, TENT4B, TES, TFDP2, TFPI, THBS3, THBS4, THNSL2, THPO, TIA1, TIFA, TIMP4, TIRAP, TKFC, TKT, TLE3, TLL2, TM7SF2, TMCO6, TMEM129, TMEM175, TMEM204, TMEM278, TMEM33, TMEM88, TMPRSS5, TMX1, TNFAIP3, TNFRSF12A, TNFRSF14, TNFSF10, TNPO1, TNR, TNS2, TOP1, TPPP3, TRAF1, TRAIP, TRAM1L1, TRAPPC12, TRAPPC6A, TRIM47, TRIM5, TRIM52, TRIM62, TRIO, TRPC5, TRPM7, TRPV6, TSPAN15, TST, TTC21A, TTYH1, TUBGCP4, TUBGCP5, TXLNG, TXNIP, TXNL1, TXNRD1, TYMS, TYW3, UBA7, UBE2D3, UBE2E2, UBQLN1, UBXN7, UGCG, UHRF2, USH1C, USP40, UTRN, VEGFA, VPS33B, VPS4B, VWA1, VWF, WAC, WASL, WDR33, WIF1, WIPF2, WWTR1, XAF1, XBP1, XPO1, XPO6, XRCC3, XRN1, YARS1, YBX3, YIF1A, YOD1, ZBED3, ZBTB16, ZBTB38, ZBTB7A, ZC3H8, ZDHHC12, ZDHHC9, ZEB1, ZFP36L1, ZFR, ZFYVE16, ZKSCAN3, ZMIZ1, ZMYND15, ZMYND8, ZNF135, ZNF536, ZNF572, ZNF91, ZP3

Column: Table_4.XLSX-PHENOTYPE_ANALYSIS-Unnamed_3
Caption: gray matter of temporal cortex (Supplementary Table 3), and 1,852 changes in white matter (**Supplementary Table 4**)  Click here for additional data file
Genes (225): AASS, ABCD3, ACADS, ACP2, ADA2, ADAMTS13, ADAMTS2, ADGRV1, ADSS1, AEBP1, AGA, AK9, ALDH4A1, AMT, APC, APRT, ARVCF, ASL, B4GALNT1, BAG3, BCKDHB, BCL11A, BCL6, BLM, BMP2, BMP4, C5, CA8, CCDC174, CCNF, CCT5, CD8A, CDKN1A, CEP126, CEP135, CFAP410, CLCA4, CLCN4, CLIC2, CLPB, CNTNAP2, COL4A5, COL7A1, COL9A3, COX4I2, CPS1, CPT2, CREB1, CTHRC1, CXCR4, CYP11A1, CYP21A2, D2HGDH, DHODH, DNAJB6, DNMT3B, DYSF, EFEMP2, EPCAM, ERMARD, ETFB, ETV6, FAH, FANCC, FBP1, FECH, FGFR1, FGFR3, FOS, FREM1, FUS, FUT8, FUZ, G6PC3, GALE, GALK1, GALT, GAMT, GATAD1, GCDH, GJC2, GLIS3, GNAO1, GPD1, GPR143, GPT2, GSS, GTF2E2, HBB, HBG2, HGSNAT, HIBCH, HMGCL, HSPB1, HSPB8, HSPD1, HSPG2, IDH2, IFT52, IGF1R, IL11RA, IL17RC, ING1, INTU, ITPA, KCNA5, KCNE5, KIF5A, KIF5C, KIRREL3, KLF6, LDB3, LFNG, LMF1, LRRK2, MAD1L1, MAN1B1, MAP3K7, MAPT, MATN3, MCCC2, MECP2, MECR, MGP, MIPEP, MMP14, MOG, MPL, MRAP, MSMO1, MSR1, MST1, MYH7, MYO5A, MYO7A, NAGLU, NDUFAF3, NEK8, NHLRC1, NIPAL4, NR4A2, NR4A3, NSUN2, OBSL1, ODAD3, OPLAH, P2RY12, PCBD1, PCCB, PCK2, PDE6B, PDE6H, PDGFRA, PEX10, PEX16, PEX7, PGAM2, PGAP1, PGAP2, PHF6, PIGL, PIGM, PIP5K1C, PLEKHG4, PLOD1, POP1, PPA2, PPOX, PRODH, PROM1, PSEN1, PSMD12, PTEN, PYCR2, PYGL, RERE, RFXANK, RIMS1, RLBP1, RNASEH2A, RNF135, ROGDI, SACS, SAMD9L, SC5D, SEC24D, SEPSECS, SERPINE1, SERPINH1, SGCD, SH3PXD2B, SLC13A5, SLC16A1, SLC24A1, SLC25A13, SLC2A3, SLC37A4, SLX4, SOS1, SOX18, SPR, SPRED1, SRD5A3, STAT2, SURF1, SZT2, TARDBP, TCN2, THPO, TIA1, TKT, TNFAIP3, TRAIP, TRAPPC12, TRIO, TUBGCP4, USH1C, VPS33B, VWF, WAC, YARS1, ZBTB16, ZDHHC9, ZMYND15, ZNF141
